Gene lists read by software from the paper's tables and supplementary files (Rummagene). Names were converted to human gene symbols, whatever the organism studied; row order is not kept.

Genes (7): WDTC1 DRC8 CDIPT HSPBP1 SYNJ1 TYRO3 PCGF6
Column: v1.xml-Table_1-Unnamed_1

Paper: PMC12085156
